Paper: PMC4852136
Source: Rummagene, which extracts columns of genes from supplementary tables. Genes are given as human symbols even where the study used another organism, and not in the table's order.

Column: v1.xml-Table_1-Protein_name; v1.xml-Table_1-Gene_name
Genes (9): SLC9A1, SLC9A2, SLC9A3, SLC9A4, SLC9A5, SLC9A6, SLC9A7, SLC9A8, SLC9A9
